Paper: PMC12349750
Gene lists read by software from the paper's tables and supplementary files (Rummagene). Names were converted to human gene symbols, whatever the organism studied; row order is not kept.

Column: MRD-92-e70046.nxml-Table_2-Target_gene
Genes (7): EPAS1 HDAC5 LHX9 MAFK PBX1 SNAI1 SOX4
